Source: Rummagene, which extracts columns of genes from supplementary tables. Genes are given as human symbols even where the study used another organism, and not in the table's order.

Genes (16): KRT2, COL2A1, RPL7, ITIH3, KRT5, OGN, LTF, KRT9, GAPDH, H1-2, DNAH8, RPS8, H1-5, VASN, PCSK9, FLNA
Column: 41598_2024_Article_73453.nxml-Table_4-Unnamed_0

Genes (234): MIF, CPN2, C7, ELOB, RBP4, FGB, LGALS3BP, CLU, GC, LYZ, LAMC1, VASN, TUBB, MIS18A, ALDH1A1, FBLN1, TIMP1, IGF2, LAMA5, ACAN, GPC3, HNRNPF, CKAP5, CCN2, HPX, PGAM1, PSMB6, GDI2, SERPINF1, COPA, HNRNPM, RARRES2, LAMB1, TFPI, FASN, H1-2, NPM1, SRSF6, HAMP, IGF2R, LAMA2, KRT9, SEPTIN7, VTN, RPS6, SLC3A2, TUBB3, CTSB, ATP1A1, UGDH, VCAN, DNAJB9, C4A, H2BC17, CLTC, MDK, LRP1, HINT1, CD59, CCT6A, TUBA1B, SF3B5, CDH2, RUVBL2, PTTG1IP, YWHAZ, VASP, PCSK9, NID1, GAPDH, B2M, PSMA1, CLEC3B, PSMA5, COL1A2, C4BPA, MVP, P4HA1, CX3CL1, HSPG2, ITIH2, SERPINA1, VIM, FLNA, LIMS1, IGFBP1, AHCY, RPL3, CST3, COL1A1, PKM, WDR1, RPS11, SPP1, FN1, HP, ANG, HBA2, POSTN, APOE, KRT6A, PLXNB2, H1-5, SERPINF2, SEPTIN2, ALDH16A1, PVR, TWSG1, CDH6, TF, B4GAT1, LUM, PLG, FBXO39, ACTB, PCSK1N, KRT5, PGK1, APOC3, KNG1, XRCC6, H2AZ1, RNASE4, PCNA, DKK1, F2, APOA2, AHSG, DPYSL2, FRAS1, IGFBP5, SCAMP3, FMOD, FGA, AGRN, ILK, CFB, DMBT1, HSPA8, APOA5, EEF2, TLN1, AFP, TUBA4A, VCL, RELN, IGF1, H1-0, SERPINC1, C2, KRT2, LTF, COL16A1, HSPD1, RPL5, KRT10, TUBB4A, ENO1, H3C1, FGG, NOTUM, TUBB1, RAN, PSMA6, TMEM123, KRT1, CLTA, APOH, GDF15, MYH9, SUB1, C3, CCT5, APOA1, PZP, CFI, LOX, FSCN1, FETUB, PCSK6, RPS8, NDRG1, TNFRSF12A, H2AC4, VCP, TSSK4, YWHAQ, ADAMTS13, FSTL3, ITIH1, TUBB8B, HMGA1, MT2A, APOB, F5, OGN, CLEC11A, DNAH8, RPL15, TIE1, MAN1A1, RPL28, C8B, H2AC20, RPL7, APOM, EFEMP1, TUBB4B, COL2A1, ITIH3, INHBE, CAT, HP1BP3, RPS2, PSAP, SPINK1, THBS1, H4C1, RPL13, TGFBI, AMBP, SDCBP, PPIA, THBS4, A2M, CD44, CORO1B, PLA2G2A, EIF4A3, CCT3, COL18A1, C9, ALB, RNASET2
Column: 41598_2024_73453_MOESM3_ESM.docx-0-Gene_name

Paper: PMC11502752
